Source: Rummagene, which extracts columns of genes from supplementary tables. Genes are given as human symbols even where the study used another organism, and not in the table's order.

Genes (41): APEX1, AURKA, BRCA1, BRCA2, CDKN1B, CDKN2A, COMT, CYP19A1, CYP1A2, CYP1B1, EPHX1, ERBB2, ERCC2, ESR2, FUT3, GALNT1, GALNT2, GALNT6, GALNT7, GSTP1, HSD17B1, HSD17B4, MDM2, MGAT5, MLH1, MTHFR, MTR, MTRR, MUC16, PGR, RAD51, RAD52, RB1, SRD5A2, ST3GAL3, TP53, VDR, VEGFA, XRCC1, XRCC2, XRCC3
Column: CAM4-12-541.nxml--Gene
Caption: A total of **1**  Selected SNPs with corresponding articlesAPAI (C>A)APAI (T>G)APE1BRCA1BRCA2Bsm1 (C>A)Bsm1 (C>T)Bsm1 (G>A)CDKN1BCDKN2ACdx‐2COMTCOX‐2/PTGS2CYP19A1CYP1A2CYP1B1EPHX1ERCC1 (C>A)ERCC1 (C>T)ERCC1 (G>A)ERCC2ESR1/SYNE1ESR2FasFasLFok1FUT3GALNT1GALNT2GALNT6GALNT7GSTP1H19HER2HOTAIRHSD17B1HSD17B4IL‐10IL‐18LINC02354LncRNA‐HOTAIRMCP‐1MDM2MGAT5miR‐146amiR‐196a2MLH1MTHFRMTRMTRRMUC16NBS1p16/CDKN2PGRPPAR‐γ/PPARGRAD51RAD52RB1SRD5A2ST3GAL3STK15TaqITP53VDRVEGFXRCC1XRCC2XRCC3

Paper: PMC9844622
